Paper: PMC10808628
Source: Rummagene, which extracts columns of genes from supplementary tables. Genes are given as human symbols even where the study used another organism, and not in the table's order.

Column: DataSheet_1.docx-1-Symbol
Genes (252): ACTL6B, AKAP8, ANP32E, ARID4A, ARID4B, ARRB1, ASH1L, ASH2L, ATAD2B, ATG5, ATM, ATRX, ATXN3L, AUTS2, BEND3, BRCA1, BRD1, BRD2, BRD3, BRD8, BRDT, BRPF3, CAMK2D, CBX4, CCNB1, CDYL, CDYL2, CENPA, CENPH, CENPI, CENPK, CENPL, CENPM, CENPN, CENPO, CENPP, CENPQ, CENPU, CENPW, CENPX, CHD8, CHEK1, COPRS, CTBP1, CTNNB1, CUL4B, DDB1, DDB2, DMAP1, DNMT1, DNMT3B, DPF2, DTX3L, DYDC1, DYDC2, EPC1, EZH2, FMR1, FOXP3, GATA3, GCG, GLYR1, H1-3, H2BC1, H4C3, HAT1, HDAC11, HDAC5, HDAC6, HDAC7, HDAC8, HDAC9, HJURP, HR, HSF4, IL1B, ING1, ING2, ING4, ING5, IRF4, ITGB3BP, JADE1, JARID2, KANSL1, KANSL1L, KANSL3, KAT2B, KAT5, KAT6B, KAT7, KAT8, KDM1B, KDM2A, KDM2B, KDM3B, KDM4A, KDM4B, KDM4C, KDM5B, KDM5C, KDM5D, KDM6A, KDM7A, KDM8, KMT2C, KMT2D, KMT2E, KMT5B, KNL1, L3MBTL1, L3MBTL2, LEF1, LIF, LRRK2, LRWD1, MAPK3, MBIP, MBTD1, MCM3AP, MECOM, MIS18A, MIS18BP1, MLLT3, MORF4L1, MORF4L2, MSH6, MSL3, MSL3B, MTF2, MUC1, MYB, MYOD1, NAA40, NAA50, NAP1L2, NCAPD3, NCAPG2, NCOA1, NELFE, NOC2L, NPM1, NR1H4, NSD1, NTMT1, OGT, OIP5, OTUB1, PADI1, PADI2, PADI4, PAF1, PAX5, PCGF1, PER2, PHF1, PHF13, PHF19, PHF2, PHF20, PHF8, PIH1D1, PINK1, PIWIL1, PIWIL2, PRDM12, PRDM13, PRDM4, PRDM5, PRDM9, PRKD1, PRKD2, PRMT1, PRMT6, PRMT7, PRMT8, PSME4, PWP1, PYGO2, RBBP5, RBBP7, RIOX2, RNF168, RNF2, RNF20, RNF40, RPS6KA4, RPS6KA5, RRP8, RSF1, RTF1, RUVBL1, RUVBL2, SDR16C5, SETD2, SETD3, SETD5, SETD7, SETDB2, SETMAR, SGF29, SIN3A, SIRT1, SIRT2, SIRT6, SIRT7, SKP1, SMAD4, SMARCA5, SMARCAD1, SMYD2, SMYD3, SNCA, SPHK2, SPI1, SPIN1, SPIN3, SUPT6H, SUPT7L, SUV39H1, SYCP3, TADA1, TADA3, TAF1, TAF10, TAF12, TAF7, TDRD3, TET3, TNP1, TRIM24, TRIM37, TRIP12, TRRAP, TTLL12, TWIST1, UBE2A, UBE2B, UBE2E1, UBR2, UBR5, VEGFA, VPS72, VRK1, WBP2, WDR5B, WDR70, YEATS2, ZMPSTE24, ZMYND11, ZNF274, ZNHIT1
